Paper: PMC8838174
Source: Rummagene, which extracts columns of genes from supplementary tables. Genes are given as human symbols even where the study used another organism, and not in the table's order.

Column: molecules-27-00585.nxml--Protein_Name
Caption: accession number, estimated and theoretical pI/Mwt, sequence coverage and mascot score were listed in **Table 4**  Identification of differentially expressed proteins induced by 9-methoxycanthine-6-one when treated in A2780 cancer cell line. The information listed in this Table was then subjected for the Ingenuity Pathway Analysis (IPA) for protein–protein interactions studiesALDH1A1PKMEEF1A1LGALS3CAPGANXA2NVLPNPPGAM1TPI1PRDX3HNRNPA1GAPDHMDH2ACAA2
Genes (15): LGALS3, PNP, TPI1, CAPG, ALDH1A1, ACAA2, ANXA2, NVL, GAPDH, PRDX3, PKM, MDH2, HNRNPA1, EEF1A1, PGAM1
